Paper: PMC12532846
Gene lists read by software from the paper's tables and supplementary files (Rummagene). Names were converted to human gene symbols, whatever the organism studied; row order is not kept.

Column: 10194_2025_Article_2136.nxml-Table_2-Cytokines
Genes (21): CXCL10, IL6, IL1RN, CX3CL1, IL17A, CCL8, IL2, IL18, IL5, CXCL5, IL4, WDTC1, CXCL12, CCL22, CXCL1, IL10, CCL2, CXCL8, CCL5, CCL3, CCL4
